Gene lists read by software from the paper's tables and supplementary files (Rummagene). Names were converted to human gene symbols, whatever the organism studied; row order is not kept.

Genes (12): ANO5, BMPR1B, CEP112, CNMD, DPH6, DUSP1, ELOVL6, EMP2, MCTP1, RBMS3, SLC9A9, UGT1A9
Column: v1.xml-Table_3-Gene_Symbol

Genes (6): ARRB1, CSNK1E, FADS1, FADS2, NFIL3, SLC9A9
Column: v1.xml-Table_4-Gene

Paper: PMC3730251
